Paper: PMC8569715
Source: Rummagene, which extracts columns of genes from supplementary tables. Genes are given as human symbols even where the study used another organism, and not in the table's order.

Column: main.nxml--Unnamed_4
Genes (8): BRCA2 CDK12 EP300 ERBB4 FLT3 KMT2D SETD2 SLC7A8

Column: mmc2.docx-0-ABL1
Caption: Multimedia component 2
Genes (19): AKT1 AKT2 ALK AMER1 APC AR ARID1A ARID2 ASXL1 ATM ATRX BAP1 BCL6 BCOR BRAF BRCA1 BRCA2 BRIP1 BTK

Column: mmc2.docx-0-BUB1B
Caption: Multimedia component 2
Genes (19): CARD11 CBL CBLB CD79A CD79B CDC73 CDH1 CDK12 CDK4 CDKN2A CHEK2 CIC CREBBP CRLF2 CSF1R CTNNB1 CYLD DAXX DDB2

Column: mmc2.docx-0-DDR2
Caption: Multimedia component 2
Genes (19): DICER1 DNMT3A ECT2L EGFR EP300 EPCAM ERBB2 ERBB3 ERBB4 ERCC5 ESR1 EZH2 FANCA FANCD2 FANCE FAS FBXO11 FBXW7 TENT5C

Column: mmc2.docx-0-FGFR2
Caption: Multimedia component 2
Genes (19): FGFR3 FH FLCN FLT3 FUBP1 GATA1 GATA2 GATA3 GNA11 GNAQ GNAS GPC3 GRIN2A H3-3A H3C2 HNF1A HRAS HSPH1 IDH1

Column: mmc2.docx-0-IDH2
Caption: Multimedia component 2
Genes (19): IKZF1 IL6ST IL7R JAK1 JAK2 JAK3 KDM6A KDR KIT KLF6 KMT2D KRAS MAP2K1 MAP2K2 MAP2K4 MAP3K1 MAP4K3 MDM2 MED12

Column: mmc2.docx-0-MEN1
Caption: Multimedia component 2
Genes (19): MET MLH1 MSH2 MSH6 MTOR MUTYH MYC MYD88 NF1 NF2 NFE2L2 NFKBIA NOTCH1 NOTCH2 NPM1 NRAS PALB2 PAX5 PBRM1

Column: mmc2.docx-0-PDGFRA
Caption: Multimedia component 2
Genes (19): PHF6 PIK3CA PIK3R1 PMS2 PPP2R1A PRDM1 PRKAR1A PTCH1 PTEN PTPN11 RAC1 RB1 RET ROS1 SDHB SETD2 SF3B1 SLC7A8 SMAD4

Column: mmc2.docx-0-SMARCA4
Caption: Multimedia component 2
Genes (19): SMARCB1 SMO SPOP SRC STK11 SUFU TERT TNFAIP3 TNFRSF14 TP53 TSC1 TSC2 TSHR U2AF1 VHL WT1 XPC ZNF2 ZRSR2
